Source: Rummagene, which extracts columns of genes from supplementary tables. Genes are given as human symbols even where the study used another organism, and not in the table's order.

Genes (60): HMBOX1, TTK, EIF6, ATP5F1E, LSM14A, KIF20B, RPS7, FBP1, LYZ, HOMER2, RNF34, RBM39, EIF3J, HP1BP3, PLA2G4A, DDX1, TERF1, NSA2, MDFIC, SAP18, RPL37A, ANXA7, CENPA, DPM1, TAGLN2, AURKA, CYBA, PUM2, PNRC2, OIP5, TASP1, DDX17, GARRE1, RBBP4, SNRPD2, DUSP10, ZMYM2, NRGN, PI4KA, CRNKL1, SAE1, CABIN1, CEBPA, DDX50, UTP3, TSLIG3A, BYSL, PACSIN2, DNAJB1, CCNB1, DTYMK, ESF1, DNAJC8, INPP5A, MAP4K3, GTF2B, SRSF7, CDK7, PTX3, LUC7L3
Column: fonc-11-671892.nxml--Gene
Caption: differentially expressed LLPS-related genes were identified as OS-related genes by univariate Cox analysis ( **Table 1**)  The overall survival-related genes and their coefficientsCoefANXA7ATP5EAURKABYSLCABIN1CCNB1CDK7CEBPACENPACRNKL1CYBADDX1DDX17DDX50DNAJB1DNAJC8DPM1DTYMKDUSP10EIF3JEIF6ESF1FAM98AFBP1GTF2BHMBOX1HOMER2HP1BP3INPP5AKIAA0355KIF20BLSM14ALUC7L3LYZMAP4K3MDFICNRGNNSA2OIP5PACSIN2PI4KAPLA2G4APNRC2PTX3PUM2RBBP4RBM39RNF34RPL37ARPS7SAE1SAP18SNRPD2SRSF7TAGLN2TASP1TERF1TTKUTP3ZMYM2

Paper: PMC8217755
